Source: Rummagene, which extracts columns of genes from supplementary tables. Genes are given as human symbols even where the study used another organism, and not in the table's order.

Genes (453): ABL1 ADA ADAM17 ADAM8 ADORA2A AGER AIF1 AIRE AKT1 ANXA1 AP3B1 AP3D1 APBB1IP ARG1 ARG2 ATG5 ATP7A AZI2 B2M BAD BATF BAX BCL10 BCL11B BCL2 BCL3 BCL6 BLM BMP4 BRAF BTLA BTN2A2 BTN3A1 CAMK4 CARD11 CASP3 CASP8 CAV1 CBFB CCDC88B CCL19 CCL2 CCL21 CCL5 CCND3 CCR2 CCR6 CCR7 CCR9 CD151 CD160 CD1C CD1D CD2 CD209 CD24 CD27 CD274 CD276 CD28 CD300A CD3D CD3E CD3G CD4 CD40LG CD44 CD46 CD47 CD5 CD55 CD6 CD7 CD74 CD80 CD83 CD86 CD8A CD8B CDC42 CDH26 CDK6 CEACAM1 CEBPB CGAS CHD7 CLC CLEC4A CLEC4D CLEC4E CLEC4G CLEC7A CLPTM1 CORO1A CR1 CSK CTLA4 CTNNB1 CTPS1 CXADR CYLD CYP26B1 CYRIB DDOST DLG1 DLG5 DLL4 DNAJA3 DOCK2 DOCK8 DPP4 DROSHA DTX1 DUSP10 DUSP22 DUSP3 EBI3 EFNB1 EFNB2 EFNB3 EGR1 EGR3 EIF2AK4 ELF4 EOMES EPO ERBB2 F2RL1 FADD FANCA FANCD2 FCER1G FCGR2B FKBP1A FKBP1B FLOT2 FOXJ1 FOXN1 FOXP1 FOXP3 FUT7 FYN FZD5 FZD7 FZD8 GATA3 GLI2 GLI3 GLMN GNRH1 GPAM GPNMB GPR18 GPR183 GRAP2 GRB2 GSN HAVCR2 HES1 HFE HHLA2 HLA-DMB HLA-DOA HLA-DPA1 HLA-DPB1 HLA-E HLA-G HLX HMGB1 HSPD1 HSPH1 ICAM1 ICOS ICOSLG IDO1 IFNA1 IFNA10 IFNA13 IFNA14 IFNA16 IFNA17 IFNA2 IFNA21 IFNA4 IFNA5 IFNA6 IFNA7 IFNA8 IFNB1 IFNE IFNG IFNK IFNL1 IFNW1 IGF1 IGF2 IGFBP2 IHH IL10 IL12A IL12B IL12RB1 IL15 IL18 IL18R1 IL1B IL2 IL20RB IL21 IL23A IL23R IL27 IL2RA IL36R IL4 IL4R IL6 IL6R IL6ST IL7 IL7R INS IRF1 IRF4 ITCH ITGAL ITK ITPKB JAG2 JAK3 JAML JMJD6 KAT2A KDELR1 KIF13B KIT KLRC4-KLRK1 KLRK1 LAG3 LAT LAX1 LCK LCP1 LEF1 LEP LEPR LFNG LGALS1 LGALS3 LGALS9 LIG4 LILRB1 LILRB2 LILRB4 LMO1 LOXL3 LRRC32 LY9 LYN MAD1L1 MAFB MALT1 MAP3K8 MAPK8IP1 METTL3 MICA MICB MSN MTOR MYB MYH9 NCAPH2 NCK1 NCK2 NCKAP1L NCSTN NDFIP1 NEDD4 NFATC2 NFKBID NFKBIZ NHEJ1 NKAP NKX2-3 NLRC3 NLRP3 NOD2 NRARP P2RX7 PAG1 PAK1 PAK2 PAK3 PATZ1 PAWR PAX1 PDCD1 PDCD1LG2 PDE5A PDPK1 PELI1 PIK3CA PIK3CD PIK3CG PIK3R1 PIK3R6 PKNOX1 PLA2G2D PLA2G2F PNP PPP3CA PPP3CB PRDM1 PRDX2 PRELID1 PREX1 PRKAR1A PRKCQ PRKCZ PRKDC PRLR PRNP PRR7 PSEN1 PSMB10 PSMB11 PTGER4 PTPN11 PTPN2 PTPN22 PTPN6 PTPRC PYCARD RAB27A RAB29 RAC1 RAC2 RAG1 RAG2 RARA RASAL3 RASGRP1 RC3H1 RC3H2 RELB RHOA RHOH RIPK2 RIPK3 RIPOR2 RORA RORC RPS3 RSAD2 RUNX1 RUNX2 RUNX3 SART1 SASH3 SATB1 SCGB1A1 SDC4 SELENOK SEMA4A SFTPD SH3RF1 SHH SIRPA SIRPB1 SIRPG SIT1 SLA2 SLAMF6 SLC11A1 SLC46A2 SMAD3 SMAD7 SOCS1 SOCS5 SOCS6 SOD1 SOS1 SOX13 SOX4 SP3 SPINK5 SPN SPTA1 SRC SRF STAT3 STAT5B STAT6 STK11 STOML2 SYK TARM1 TBX21 TCF7 TESPA1 TFRC TGFB1 TGFBR2 THEMIS THY1 TIGIT TIPE2 TMEM131L TMIGD2 TNFRSF13C TNFRSF14 TNFRSF18 TNFRSF1B TNFRSF21 TNFRSF4 TNFSF11 TNFSF13B TNFSF14 TNFSF18 TNFSF4 TNFSF8 TNFSF9 TRAF6 TREML2 TREX1 TSC1 TWSG1 VAV1 VCAM1 VNN1 VSIG4 VSIR VTCN1 WAS WNT1 WNT4 XBP1 XCL1 YES1 ZAP70 ZBTB1 ZBTB16 ZBTB7B ZC3H12A ZC3H8 ZEB1 ZFP36L1 ZFP36L2 ZFPM1 ZMIZ1 ZNF683 ZP3 ZP4
Column: peerj-09-12547-s012.xlsx-GO_TERM-GO_T_CELL_ACTIVATION
Caption: analysis to obtain genes with prognostic value (Cox-P < 0.05) in the GBM cohorts (**Table S1**)  Gene Ontology terms of T-cell activation and T-cell activation priming, univariate Cox regression results of tumor-related T-cell activation genes, and the list of abbreviations  Click here for additional data file

Genes (8): APBB1IP HAVCR2 HLA-DMB ICAM1 ITGAL LGALS3 LGALS9 LILRB1
Column: peerj-09-12547-s012.xlsx-GO_TERM-GO_T_CELL_ACTIVATION_VIA_T_CELL_RECEPTOR_CONTACT_WITH_ANTIGEN_BOUND_TO_MHC_MOLECULE_ON_ANTIGEN_PRESENTING_CELL

Genes (262): ABL1 ADA ADAM17 ADORA2A AIRE AKT1 ARG1 ARG2 ATG5 B2M BAD BATF BAX BCL10 BCL11B BCL2 BCL3 BCL6 BLM BMP4 BRAF BTLA BTN3A1 CARD11 CASP3 CASP8 CCND3 CCR6 CCR7 CCR9 CD160 CD1C CD1D CD2 CD209 CD27 CD274 CD276 CD28 CD3D CD3E CD3G CD4 CD40LG CD44 CD46 CD47 CD5 CD55 CD6 CD7 CD74 CD80 CD83 CD86 CD8A CD8B CDC42 CDK6 CEACAM1 CEBPB CTLA4 CTNNB1 CYLD DLG1 DOCK2 DOCK8 DPP4 DTX1 DUSP22 EBI3 EGR1 EGR3 EIF2AK4 ELF4 EOMES EPO ERBB2 FADD FCER1G FLOT2 FOXP1 FYN GATA3 GLI2 GNRH1 GPNMB GPR18 GPR183 GRAP2 GRB2 HAVCR2 HES1 HFE HHLA2 HLA-DMB HLA-DOA HLA-DPA1 HLA-DPB1 HLA-E HLA-G HMGB1 HSPD1 ICAM1 ICOS ICOSLG IDO1 IGF1 IGF2 IGFBP2 IL10 IL12A IL12RB1 IL15 IL18 IL18R1 IL1B IL23A IL27 IL2RA IL6 IL6R IL6ST IL7 IL7R IRF1 IRF4 ITCH ITGAL ITK JAG2 JAK3 JMJD6 KIT KLRK1 LAG3 LAT LAX1 LCK LCP1 LEF1 LEPR LGALS1 LGALS3 LGALS9 LILRB1 LILRB4 LMO1 LRRC32 LY9 LYN MALT1 MAP3K8 METTL3 MICA MICB MTOR MYB NEDD4 NFATC2 NFKBIZ NHEJ1 NLRP3 NOD2 NRARP P2RX7 PAK1 PAK2 PATZ1 PDCD1 PDCD1LG2 PDPK1 PELI1 PIK3CA PIK3CD PIK3CG PIK3R1 PNP PRDM1 PRKAR1A PRKCQ PRKCZ PRKDC PRLR PSEN1 PSMB10 PTGER4 PTPN11 PTPN2 PTPN22 PTPN6 PTPRC RAB27A RAC1 RAC2 RAG1 RAG2 RARA RASGRP1 RELB RHOA RHOH RIPK3 RORA RORC RUNX2 RUNX3 SART1 SATB1 SFTPD SHH SIRPA SIT1 SLAMF6 SLC11A1 SMAD3 SMAD7 SOCS1 SOCS5 SOD1 SOS1 SOX4 SP3 SPN SRC SRF STK11 SYK TBX21 TCF7 TGFB1 TGFBR2 THEMIS THY1 TIGIT TIPE2 TMIGD2 TNFRSF13C TNFRSF18 TNFRSF1B TNFRSF21 TNFRSF4 TNFSF13B TNFSF14 TNFSF18 TNFSF4 TNFSF8 TNFSF9 TRAF6 TREML2 TREX1 TSC1 VAV1 VCAM1 VSIG4 VTCN1 XBP1 ZAP70 ZBTB16 ZC3H12A ZEB1 ZMIZ1
Column: peerj-09-12547-s012.xlsx-COX_RESULTS-TCGA-GBM; peerj-09-12547-s012.xlsx-COX_RESULTS-CGGA325-GBM

Paper: PMC8710057
